Source: Rummagene, which extracts columns of genes from supplementary tables. Genes are given as human symbols even where the study used another organism, and not in the table's order.

Genes (6): EDN3, MITF, KITLG, MLPH, DCT, TYR
Column: 1471-2164-14-389-S5.docx-0-Gene
Caption: used for real time PCR quantification of mRNAs using mRNA specific primers (Additional file **5**)  Additional file 5: Table S5Primers used for quantitative real time PCR. List of primers for 10 genes used in quantitative real time PCR analysis to verify differential expression of genes identified by RNA-Seq analysis  Click here for file

Paper: PMC3689618
